Paper: PMC9288491
Gene lists read by software from the paper's tables and supplementary files (Rummagene). Names were converted to human gene symbols, whatever the organism studied; row order is not kept.

Column: v1.xml-Table_1-Targeting_GBM_GAM_crosstalk
Genes (13): AXL BACE1 CD47 CHI3L1 CLOCK CSF1R IL6 LOX MGLL PTPRZ1 SELP SLIT2 SPP1
